Source: Rummagene, which extracts columns of genes from supplementary tables. Genes are given as human symbols even where the study used another organism, and not in the table's order.

Genes (6): CCNB1 MCM4 CDCA8 RCC1 CDCA5 GAPDH
Column: wjgo-17-6-106080.nxml-Table_2-Gene_symbol

Paper: PMC12179933
